Paper: PMC6858460
Source: Rummagene, which extracts columns of genes from supplementary tables. Genes are given as human symbols even where the study used another organism, and not in the table's order.

Column: 41467_2019_Article_13145.nxml--Candidate_gene
Caption: Twenty genetic loci associating with nephrolithiasis were identified, **1**  SNPs significantly associated with kidney stone disease at trans-ethnic meta-analysisALPL†GCKRDGKDABCG2SLC34A1KCNK5SLC22A2HIBADHAQP1POU2AFDGKH†WDR72UMODSCNN1BBCAS†SOX9GIPC1CYP24A1CLDN14BCR
Genes (16): CLDN14, GIPC1, KCNK5, GCKR, SLC34A1, DGKD, ABCG2, UMOD, SLC22A2, CYP24A1, WDR72, BCR, AQP1, SOX9, SCNN1B, HIBADH

Column: 41467_2019_13145_MOESM5_ESM.xlsx-Supplementary_Data_1-Unnamed_3
Caption: Supplementary Data 2
Genes (37): TBX2, CLDN14, NBPF3, POU2AF3, SPP1, BCR, USP40, KRTCAP3, IGL, SAYSD1, TRIM54, RAB36, GCKR, GPN1, ATRAID, NRBP1, CRYAB, KCNK5, ZNF512, GNAZ, UNC13C, ATG16L1, RSPH14, POU2AF1, GIPC1, SNX17, PDILT, PPP2R1B, DNAJB1, DGKH, WDR72, FNDC4, PPM1G, PTGER1, HIBADH, FDX1, SPATA31H1

Column: 41467_2019_13145_MOESM4_ESM.xlsx-Sheet1-Unnamed_9
Caption: Out of 849 SNPs with a meta-analysis significant p-value of p < 5.0 × **1**  Supplementary Data 1
Genes (19): GIPC1, CHAF1B, DGKD, SLC4A1AP, RSPH14, SPATA31H1, GCKR, POU2AF3, WDR72, HIBADH, BCAS1, ALPL, RGS14, DGKH, KCNK5, LMAN2, POU2AF1, SLC34A1, PDILT
